Paper: PMC10830457
Gene lists read by software from the paper's tables and supplementary files (Rummagene). Names were converted to human gene symbols, whatever the organism studied; row order is not kept.

Column: 41420_2024_1829_MOESM3_ESM.docx-0-Supplementary_Table_S3_List_of_primers
Genes (10): ALDH1A1, BMI1, CD24, CD44, GAPDH, ITGA6, PROM1, ROR1, SNAI1, TWIST1
